Paper: PMC9352920
Gene lists read by software from the paper's tables and supplementary files (Rummagene). Names were converted to human gene symbols, whatever the organism studied; row order is not kept.

Column: mmc1.xlsx-Sheet1-Gene
Caption: Supplemental Table 1
Genes (1682): A2M, AAMDC, AAMP, AARS1, AARSD1, ABCE1, ABCF1, ABHD14B, ACAA2, ACACA, ACAT1, ACAT2, ACBD3, ACLY, ACO1, ACO2, ACOT13, ACOT7, ACP1, ACTC1, ACTL6A, ACTN1, ACTN2, ACTN4, ACTR1A, ACTR2, ACTR3, ACY1, ACYP1, ACYP2, ADAM10, ADAM9, ADAMTS3, ADGRG6, ADH5, ADI1, ADK, ADM, ADPRS, ADRM1, ADSL, ADSS2, AGA, AGL, AGO2, AGRN, AGT, AHCY, AHNAK, AHSA1, AIDA, AIFM1, AIMP1, AIMP2, AK1, AK2, AKAP12, AKR1A1, AKR1B1, AKR1C2, AKR1C3, ALAD, ALCAM, ALDH16A1, ALDH9A1, ALDOA, ALDOC, ALYREF, AMBP, ANG, ANKFY1, ANP32A, ANP32B, ANP32E, ANPEP, ANTXR1, ANXA10, ANXA2, ANXA3, ANXA5, AP2A1, AP2B1, AP2M1, AP2S1, APEH, APEX1, APIP, APLP2, APOA1, APOH, APP, AQR, ARCN1, ARHGAP1, ARHGAP17, ARHGDIA, ARIH2, ARL6IP1, ARL6IP5, ARPC1A, ARPC1B, ARPC2, ARPC3, ARPC4, ARPC5, ARPC5L, ARSA, ARSB, ARSK, ASAH1, ASF1A, ASL, ASNS, ASPH, ASS1, ATG3, ATIC, ATOX1, ATP5F1B, ATP6V1A, ATP6V1C1, ATP6V1E1, ATP7B, ATRN, ATXN10, AXL, B2M, B3GAT3, B4GALT1, B4GALT5, B4GAT1, BAG2, BAG3, BANF1, BASP1, BAZ2B, BCAM, BCAP31, BCAT1, BCAT2, BCCIP, BCL7B, BGN, BIN1, BKGD, BLMH, BLVRA, BLVRB, BMP1, BMP6, BMPR2, BMS1, BOD1L1, BPNT1, BPNT2, BROX, BSG, BTD, BTF3, BTF3L4, BTG2, BUB3, BZW1, BZW2, C19orf33, C19orf53, C1QBP, C1R, C1RL, C1S, C3, C9orf78, CA12, CA13, CA2, CA9, CAB39, CACHD1, CACYBP, CAD, CALD1, CALM3, CALR, CALU, CAND1, CANT1, CANX, CAP1, CAPG, CAPN1, CAPN2, CAPNS1, CAPRIN1, CAPZA1, CAPZA2, CAPZB, CARHSP1, CARS1, CASP8, CAST, CAT, CAVIN3, CBFB, CBR1, CBX1, CBX3, CBX5, CCAR2, CCDC25, CCDC86, CCL2, CCL5, CCN1, CCN2, CCN3, CCT2, CCT3, CCT4, CCT5, CCT6A, CCT7, CCT8, CD109, CD2BP2, CD44, CD46, CD55, CD58, CD59, CDA, CDC37, CDC42, CDC73, CDCP1, CDH13, CDH2, CDH6, CDK1, CDK2, CDK6, CDKN2A, CDKN2C, CDV3, CENPV, CFAP184, CFB, CFD, CFH, CFL1, CFL2, CGA, CGREF1, CHAC2, CHCHD2, CHD4, CHID1, CHMP5, CHORDC1, CHST3, CHSY3, CIAPIN1, CKAP4, CKAP5, CKB, CKS1B, CLIC1, CLIC3, CLIC4, CLIP1, CLN5, CLSTN1, CLSTN3, CLTA, CLTB, CLTC, CLU, CLUH, CMBL, CMPK1, CNDP2, CNOT2, CNPY2, CNTNAP4, COA4, COCH, COL11A1, COL12A1, COL15A1, COL1A1, COL25A1, COL28A1, COL3A1, COL4A1, COL4A2, COL5A1, COL6A1, COL7A1, COLGALT1, COPA, COPB1, COPB2, COPE, COPG1, COPS2, COPS3, COPS4, COPS5, COPS6, COPS7A, COPS8, COPS9, CORO1B, CORO1C, COTL1, CP, CPA4, CPE, CPM, CPPED1, CPQ, CPS1, CPVL, CREG1, CRELD2, CRIM1, CRIP1, CRK, CRKL, CRLF1, CRTAP, CRYZ, CRYZL1, CS, CSDE1, CSE1L, CSF1, CSNK1A1, CSPG4, CSRP1, CST3, CSTB, CSTF1, CTBS, CTH, CTNNA1, CTPS1, CTPS2, CTSA, CTSB, CTSC, CTSD, CTSF, CTSL, CTSS, CTSV, CTSZ, CTTN, CUL1, CUL2, CUL3, CUL4A, CUL4B, CUTA, CUTC, CXCL1, CXCL3, CXCL8, CYCS, CYRIB, CZIB, DAG1, DAP, DARS1, DBI, DBN1, DCAF8, DCBLD1, DCD, DCK, DCN, DCPH1, DCPS, DCTN1, DCTN2, DCTN3, DCTPP1, DCUN1D1, DDAH1, DDAH2, DDB1, DDB2, DDR1, DDT, DDX1, DDX21, DDX23, DDX39A, DDX39B, DDX6, DEK, DENR, DHFR, DHPS, DHX15, DHX9, DIS3, DKC1, DLD, DMBT1, DNAAF10, DNAJA1, DNAJA2, DNAJC8, DNASE2, DNMT1, DNPEP, DNPH1, DPP3, DPP7, DPP9, DPYD, DPYSL2, DSC2, DSC3, DSG2, DSTN, DTD1, DUT, DYNC1H1, DYNC1I2, DYNC1LI1, DYNLL1, DYNLL2, ECE1, ECH1, ECHS1, ECI1, ECM1, ECPAS, EDF1, EDIL3, EEA1, EED, EEF1A1, EEF1A2, EEF1B2, EEF1D, EEF1E1, EEF1G, EEF2, EFEMP1, EFNA1, EFNA5, EFNB1, EFNB2, EFTUD2, EGFR, EIF1AX, EIF2A, EIF2B1, EIF2S1, EIF2S2, EIF2S3, EIF3A, EIF3B, EIF3D, EIF3E, EIF3F, EIF3H, EIF3I, EIF3J, EIF3K, EIF3L, EIF3M, EIF4A1, EIF4A2, EIF4A3, EIF4B, EIF4E2, EIF4G1, EIF4G2, EIF5, EIF5A, EIF5B, EIPR1, ELOB, ELOC, ELP1, EMG1, EML2, EML4, ENO1, ENO2, ENO3, ENOPH1, ENOSF1, ENSA, EPDR1, EPHA5, EPHA7, EPHB2, EPPK1, EPRS1, ERAP1, ERBB4, ERH, ERO1A, ERP29, ERP44, ESD, ESYT1, ETF1, EXOSC2, EXOSC4, EXOSC7, EXOSC9, EXT1, EXT2, EXTL2, EZR, F2, F5, FABP5, FAF1, FAHD1, FAHD2A, FAM107B, FAM120A, FAM20C, FAM3C, FAM50A, FARSA, FARSB, FASN, FAT1, FAT4, FBLN1, FBLN7, FBN1, FBN2, FBXO3, FDPS, FDX1, FEN1, FERMT2, FH, FKBP10, FKBP1A, FKBP2, FKBP3, FKBP4, FKBP5, FKBP7, FKBP9, FLNA, FLNB, FLNC, FN1, FNTA, FOLR1, FRAS1, FRMPD1, FSCN1, FSTL1, FSTL3, FSTL4, FTH1, FTO, FUCA1, FUCA2, FURIN, G3BP1, G6PD, GAA, GABARAPL2, GAL, GALM, GALNS, GALNT1, GALNT10, GALNT2, GALNT7, GANAB, GAPDH, GARS1, GART, GBA1, GBE1, GBP1, GBP2, GBP5, GC, GCLC, GCLM, GCN1, GCNT1, GCNT2, GCSH, GDA, GDI1, GDI2, GEMIN5, GFPT1, GFUS, GGCT, GGH, GLA, GLB1, GLG1, GLO1, GLOD4, GLRX, GLRX3, GLUD1, GLUL, GM2A, GMFB, GMPR2, GMPS, GNPDA1, GNPDA2, GNPNAT1, GNPTG, GNS, GOLIM4, GOLM1, GON7, GOT1, GOT2, GPC1, GPC5, GPI, GPS1, GRB2, GRN, GRPEL1, GRWD1, GSN, GSPT1, GSR, GSS, GSTM1, GSTM3, GSTO1, GSTP1, GTF2F1, GTF2I, GUK1, GUSB, GXYLT1, GYG1, GYS1, H1-10, H1-2, H1-3, H1-4, H1-5, H2AX, HADH, HAGH, HARS1, HAT1, HCCS, HDAC2, HDGF, HDGFL2, HDGFL3, HDHD2, HEBP2, HEXA, HEXB, HIBADH, HIBCH, HINT1, HK1, HLA-A, HLA-B, HLA-C, HMBS, HMGA1, HMGB1, HMGB2, HMGB3, HMGCS1, HMGN1, HMGN2, HMGN3, HMGN4, HMGN5, HMOX1, HNRNPA1, HNRNPA2B1, HNRNPAB, HNRNPC, HNRNPD, HNRNPK, HNRNPL, HNRNPM, HNRNPU, HNRNPUL2, HP, HPF1, HPRT1, HS6ST2, HSBP1, HSP90AA1, HSP90AB1, HSP90B1, HSPA13, HSPA1B, HSPA4, HSPA4L, HSPA5, HSPA8, HSPA9, HSPB1, HSPBP1, HSPD1, HSPE1, HSPG2, HSPH1, HTATSF1, HTRA1, HTRA3, HUWE1, HYOU1, IAH1, IARS1, IARS2, ICAM1, IDE, IDH1, IDI1, IDS, IDUA, IFI30, IFT25, IGF2R, IGFBP3, IGFBP4, IGFBP5, IGFBP6, IGFBP7, IGFL1, IGLL5, IGSF10, IHH, IL18, IL1RAP, IL6, IL6ST, ILF2, ILF3, IMPA1, IMPA2, IMPDH2, INPP1, IPO11, IPO4, IPO5, IPO7, IPO9, IQGAP1, IQGAP2, IRGQ, ISG15, ISOC1, ITGB1, ITIH4, ITM2B, ITPA, JCHAIN, JMJD8, JPT1, JPT2, JUP, KARS1, KCTD12, KIF5B, KIFBP, KPNA2, KPNA4, KPNB1, KTN1, KYAT1, KYAT3, KYNU, L1CAM, L3HYPDH, LAMA1, LAMA4, LAMA5, LAMB1, LAMB2, LAMC1, LAMP1, LAMP2, LANCL1, LAP3, LARS1, LASP1, LCN2, LDHA, LDHB, LDLR, LGALS1, LGALS3, LGALS3BP, LGMN, LIF, LIPA, LMAN2, LMNA, LMNB1, LMNB2, LNPEP, LOXL2, LRBA, LRP1, LRP11, LRP1B, LRP8, LRPAP1, LRRC47, LRRC59, LRRFIP1, LTA4H, LTBP1, LTF, LUC7L2, LUM, LXN, LYPD3, LYPLA1, LYPLAL1, LZTS1, MACROH2A1, MAD2L1, MAGED2, MAMDC2, MAN1A1, MAN1B1, MAN2A1, MAN2B1, MAN2B2, MANBA, MANEAL, MANF, MAP1B, MAP2K1, MAP4, MAPK1, MAPK14, MAPRE1, MARCKS, MARCKSL1, MARCOL, MARS1, MAT2A, MAT2B, MATN2, MATR3, MBTPS1, MCAM, MCM2, MCM3, MCM4, MCM5, MCM6, MCM7, MCMBP, MCTS1, MDH1, MDH2, MDK, MDN1, ME1, MEGF8, MEGF9, MEMO1, MESD, MET, METAP2, METRNL, MFAP2, MGAT5, MIF, MINPP1, MKI67, MMP2, MORF4L2, MRC2, MRI1, MRTO4, MSLN, MSN, MSRA, MT1E, MT2A, MTA2, MTAP, MTDH, MTHFD1, MTPN, MTREX, MUC1, MUC16, MYCBP, MYDGF, MYG1, MYH14, MYH9, MYL6, MYRIP, NAA10, NAA15, NAA20, NAA25, NAA50, NACA, NACA2, NAGA, NAGK, NAGLU, NAGPA, NAMPT, NANS, NAP1L1, NAP1L4, NAPRT, NARS1, NASP, NAXD, NAXE, NBDY, NBL1, NCAPD2, NCAPG, NCBP1, NCKAP1, NCR3LG1, NDUFAB1, NECTIN1, NECTIN2, NEDD8, NEFH, NEGR1, NELL2, NENF, NEO1, NEU1, NHERF1, NHLRC2, NIBAN2, NID1, NIF3L1, NIP7, NIT1, NIT2, NLE1, NLN, NME1, NME2, NMT1, NOLC1, NOP2, NOP58, NOTCH2, NPC2, NPEPL1, NPEPPS, NPM1, NPNT, NPTX1, NQO1, NQO2, NRCAM, NRDC, NRP1, NSFL1C, NSUN2, NT5C, NT5DC1, NUCB1, NUCB2, NUCKS1, NUCLEOLIN, NUDC, NUDCD1, NUDT1, NUDT2, NUDT21, NUDT3, NUDT5, NUDT9, NUMA1, NUP37, NUTF2, OGA, OGFOD1, OGFR, OLA1, OLFM1, OLFML2A, OLR1, OSMR, OTUB1, OTULIN, OVCA2, OXCT1, P3H1, P4HB, PA2G4, PABPC1, PABPC4, PABPN1, PACSIN2, PACSIN3, PAF1, PAFAH1B1, PAFAH1B3, PAICS, PAM, PAPPA, PAPSS1, PARK7, PARP1, PARVB, PCBD1, PCDH7, PCID2, PCMT1, PCNA, PCNP, PCOLCE, PCOLCE2, PCSK9, PDAP1, PDCD5, PDCD6, PDCD6IP, PDCL3, PDE3A, PDGFRB, PDGFRL, PDIA3, PDIA4, PDIA6, PDLIM5, PDLIM7, PDS5A, PDXK, PDXP, PEBP1, PEPD, PFAS, PFDN2, PFDN4, PFDN5, PFDN6, PFKM, PFKP, PFN1, PFN2, PFN3, PGAM1, PGD, PGGT1B, PGLS, PGM1, PGM2, PGM3, PGP, PHPT1, PI3, PIM1, PIN1, PIN4, PIR, PITPNB, PITRM1, PKM, PLA2G15, PLAUR, PLBD1, PLBD2, PLD3, PLEC, PLIN3, PLOD1, PLOD2, PLOD3, PLPBP, PLS1, PLS3, PLTP, PLXDC2, PLXNB2, PMM2, PNP, PNPO, PODXL, PODXL2, POFUT1, POLR1G, POLR2H, POR, PPA1, PPA2, PPARD, PPAT, PPIA, PPIB, PPIC, PPID, PPIE, PPIF, PPIH, PPIL1, PPIL3, PPM1G, PPP1R7, PPP2R1A, PPP2R2A, PPP2R5D, PPP3CA, PPP3R1, PPP4C, PPP4R3A, PPP5C, PPP6C, PPP6R3, PPT1, PPT2, PQBP1, PRCP, PRDX1, PRDX2, PRDX3, PRDX4, PRDX5, PRDX6, PREP, PREPL, PRG4, PRIM1, PRKAR1A, PRKAR2A, PRKCSH, PRKDC, PRMT1, PRMT5, PRNP, PROCR, PROS1, PRPF19, PRPF3, PRPF8, PRRC2C, PRSS1, PRSS23, PSAP, PSAT1, PSIP1, PSMA1, PSMA2, PSMA3, PSMA4, PSMA5, PSMA6, PSMA7, PSMB1, PSMB2, PSMB3, PSMB4, PSMB5, PSMB6, PSMB7, PSMB8, PSMC1, PSMC2, PSMC3, PSMC4, PSMC5, PSMC6, PSMD1, PSMD10, PSMD11, PSMD12, PSMD13, PSMD14, PSMD2, PSMD3, PSMD4, PSMD5, PSMD6, PSMD7, PSMD8, PSME1, PSME2, PSME3, PSMG3, PSPH, PTBP1, PTGES3, PTGFRN, PTGR1, PTK7, PTMA, PTMS, PTPA, PTPRF, PTPRJ, PTPRK, PTPRM, PTPRS, PTPRU, PTRHD1, PTS, PTX3, PUDP, PUF60, PURA, PURB, PVR, PWP1, PXDN, PYCR3, PYGB, PYGL, QARS1, QDPR, QNG1, QSOX1, QSOX2, RAB11B, RAB14, RAB1A, RAB7A, RABEPK, RABGGTB, RABIF, RAC1, RACK1, RAD1, RAD23A, RAD23B, RAD50, RALY, RAN, RANBP1, RANBP3, RANBP6, RANGAP1, RAP1GDS1, RARRES1, RARRES2, RARS1, RBBP4, RBBP6, RBBP7, RBBP9, RBM8A, RBMX, RCC2, RCN1, RCN2, RDX, RECK, RECQL, REEP5, REXO2, RGS16, RHOA, RNASE4, RNASET2, RNH1, RNMT, RNPEP, RO60, ROBO1, ROCK2, RP2, RPA1, RPA2, RPA3, RPE, RPL10A, RPL11, RPL12, RPL13, RPL17, RPL19, RPL21, RPL22, RPL23, RPL23A, RPL26, RPL27, RPL29, RPL30, RPL31, RPL34, RPL35, RPL35A, RPL37, RPL38, RPL4, RPL6, RPL7, RPL7A, RPLP0, RPLP1, RPLP2, RPN2, RPS10, RPS11, RPS12, RPS14, RPS15A, RPS16, RPS18, RPS19, RPS2, RPS20, RPS24, RPS27, RPS28, RPS3, RPS3A, RPS5, RPS6, RPS8, RPS9, RPSA, RRBP1, RRM1, RRP9, RSL1D1, RSU1, RTF2, RTN3, RTN4, RTRAF, RUVBL1, RUVBL2, S100A11, S100A13, S100A16, S100A2, S100A4, S100A6, SAE1, SAP18, SBDS, SCPEP1, SCRN1, SCRN2, SCRN3, SDC1, SDC2, SDC4, SDCBP, SDF4, SDHA, SEC13, SEC22B, SEC23A, SEC23B, SEC23IP, SELENBP1, SEMA3B, SEMA3C, SEMA3F, SEMA4B, SEPHS1, SEPTIN11, SEPTIN2, SEPTIN7, SEPTIN9, SERBP1, SERF2, SERPINB1, SERPINB5, SERPINB6, SERPINB8, SERPINB9, SERPINC1, SERPINE1, SERPINE2, SERPINH1, SERPINI1, SET, SETD7, SF3A1, SF3A3, SF3B1, SF3B3, SFN, SFPQ, SGCE, SGTA, SH3BGRL, SH3BGRL3, SHISA5, SHMT1, SHPK, SIAE, SIL1, SIRPA, SKIC2, SKIC3, SKIC8, SKP1, SLC16A1, SLC16A3, SLC39A10, SLC39A6, SLC3A2, SLC7A5, SLITRK5, SLPI, SLTM, SMARCC2, SMC1A, SMC2, SMC3, SMC4, SMOC1, SMPD1, SMPDL3A, SMS, SMU1, SMYD5, SNCG, SND1, SNRNP200, SNRNP70, SNRPA, SNRPB, SNRPB2, SNRPD2, SNRPE, SNX12, SNX2, SNX27, SOD1, SOD2, SORD, SPAG7, SPAG9, SPARCL1, SPINK4, SPINK6, SPOCK1, SPOCK3, SPTAN1, SPTBN1, SRGN, SRM, SRP14, SRP19, SRP9, SRRT, SRSF1, SRSF2, SRSF3, SRSF4, SRSF5, SRSF6, SRSF7, SSB, SSBP1, SSNA1, SSRP1, ST13, STAG2, STAT1, STAT3, STC2, STIP1, STMN1, STRAP, SUB1, SUCLG1, SUCLG2, SUMF1, SUMF2, SUMO1, SUMO2, SUMO3, SUMO4, SUPT16H, SUSD5, SWAP70, SYAP1, SYCP2, SYNCRIP, SYNM, TAGLN, TAGLN2, TALDO1, TARDBP, TARS1, TATDN1, TAX1BP3, TBCA, TBCB, TBCD, TBL1XR1, TCEA1, TCN1, TCOF1, TCP1, TDP1, TF, TFG, TFPI, TFRC, TGFB1, TGFB2, TGFBI, TGOLN2, THBS1, THOP1, THRAP3, THUMPD1, THYN1, TIGAR, TIMP1, TIMP2, TIMP4, TIPRL, TK1, TKFC, TKT, TLL1, TLN1, TMA7, TMEM132A, TMOD2, TMOD3, TMSB10, TMSB15B, TMSB4X, TNC, TNFAIP6, TNFRSF11B, TNFRSF12A, TNFRSF19, TNFRSF1A, TNFRSF21, TNPO1, TNPO3, TOMM70, TOP2A, TOR1B, TP53BP1, TP53I3, TPI1, TPM1, TPM2, TPM3, TPM4, TPP1, TPP2, TPR, TPST1, TPT1, TRA2B, TRAP1, TRAPPC3, TRIM28, TRIP10, TRIP12, TRNT1, TSN, TSNAX, TTC1, TTC38, TTLL12, TUBA1C, TUBA4A, TUBB, TUBB4B, TWF1, TWF2, TWSG1, TXLNA, TXN, TXNDC12, TXNDC17, TXNDC5, TXNL1, TXNL4A, TXNRD1, TYRO3, UAP1, UBA1, UBA2, UBA6, UBE2A, UBE2D3, UBE2E1, UBE2E3, UBE2H, UBE2I, UBE2K, UBE2L3, UBE2M, UBE2N, UBE2R2, UBE2T, UBE2V2, UBFD1, UBL5, UBLCP1, UBR4, UCHL3, UFC1, UFM1, UGGT1, UGP2, ULBP2, UNC45A, UPF3B, UQCRH, URM1, UROD, USP14, USP39, USP47, USP5, USP7, USP9X, UTP25, VAC14, VAMP8, VAPA, VAPB, VARS1, VASN, VBP1, VCL, VCP, VEGFA, VIM, VPS26A, VPS29, VPS35, VTN, WARS1, WDR1, WDR11, WDR12, WDR48, WDR5, WDR82, WFDC1, WNK1, XPNPEP1, XPO1, XPO5, XPO7, XPOT, XRCC4, XRCC5, XRCC6, YARS1, YBX1, YBX3, YWHAB, YWHAE, YWHAG, YWHAH, YWHAQ, YWHAZ, ZC3H15, ZFYVE19, ZNF594, ZPR1, ZRANB2
